Paper: PMC8630008
Source: Rummagene, which extracts columns of genes from supplementary tables. Genes are given as human symbols even where the study used another organism, and not in the table's order.

Column: 41418_2021_811_MOESM8_ESM.xlsx-Sheet1-NAME
Caption: (AML MLKLhigh) compared to AML patients with the lowest MLKL expression (AML MLKLlow) (Table S**1**)  Supplementary Table S1
Genes (50): ACVR1B, ADORA2B, AQP9, BEST1, C3AR1, C5AR1, CCL20, CD14, CD48, CD55, CDKN1A, CLEC5A, CMKLR1, CSF3, CYBB, EMP3, FFAR2, FPR1, GABBR1, GCH1, GPR132, HAS2, HBEGF, IFNGR2, IL10RA, IL4R, IRAK2, KCNJ2, LYN, MARCO, MMP14, NOD2, P2RX4, P2RX7, P2RY2, PIK3R5, PLAUR, PTAFR, PTGIR, PTPRE, RHOG, SLC31A1, SLC31A2, STAB1, TIMP1, TLR1, TLR2, TNFRSF1B, TNFSF10, TNFSF15

Column: 41418_2021_811_MOESM10_ESM.xlsx-data_for_heatmap-NAME
Caption: as one of the most differentially expressed genes in AML patients (Fig. 3C, Table S**2**)  Supplementary Table S2
Genes (100): ACVR1B, ADM, ADORA2B, AHR, AQP9, AXL, BEST1, C3AR1, C5AR1, CCL20, CCL22, CCL24, CCL5, CCR7, CCRL2, CD14, CD40, CD48, CD55, CD70, CDKN1A, CHST2, CLEC5A, CMKLR1, CSF1, CSF3, CXCL10, CXCL9, CXCR6, CYBB, EBI3, EMP3, EREG, FFAR2, FPR1, GABBR1, GCH1, GPR132, HAS2, HBEGF, HRH1, IFNGR2, IL10, IL10RA, IL12B, IL15, IL18RAP, IL1R1, IL2RB, IL4R, IL7R, IRAK2, ITGB3, KCNA3, KCNJ2, KIF1B, LCK, LDLR, LPAR1, LTA, LY6E, LYN, MARCO, MEP1A, MMP14, MSR1, NLRP3, NMUR1, NOD2, OLR1, P2RX4, P2RX7, P2RY2, PIK3R5, PLAUR, PTAFR, PTGER4, PTGIR, PTPRE, RGS1, RHOG, RNF144B, SCARF1, SCN1B, SGMS2, SLAMF1, SLC31A1, SLC31A2, SLC7A2, SPHK1, STAB1, TIMP1, TLR1, TLR2, TLR3, TNFAIP6, TNFRSF1B, TNFRSF9, TNFSF10, TNFSF15
